Paper: PMC6492393
Gene lists read by software from the paper's tables and supplementary files (Rummagene). Names were converted to human gene symbols, whatever the organism studied; row order is not kept.

Column: 13148_2019_Article_664.nxml--Nearest_gene
Caption: The EWAS of ELEE conducted in EPIC-Italy (dataset 2, n = 2**1**)  List of the 42 target CpG sites included in the targeted bisulfite sequencingQ valueALG10BPIC12orf43CHAC1CPEB1CTNNA2DENND5BGPAT3GRB10GRIN2AHLA-JHS3ST2ITM2CKCNH6KLHL26MAGEE1MC1RMIR137HGMTX3NKAIN4OSBPL3PAK1PAPLNPDIA5PLEKHA6PPFIBP2RAD51CRALYRGS20RPH3ALSCMH1SGSM1SLC1A2SMARCC1SPACA7TINCRTMEM185BTP53INP1ULBP3UNC45AWAS
Genes (39): GPAT3, ITM2C, MAGEE1, WAS, RALY, DENND5B, GRIN2A, BPI, RPH3AL, PPFIBP2, TP53INP1, MTX3, UNC45A, RGS20, MC1R, RAD51C, HS3ST2, CPEB1, KCNH6, C12orf43, ALG10, CHAC1, SPACA7, PDIA5, TMEM185B, SCMH1, GRB10, SLC1A2, CTNNA2, ULBP3, PLEKHA6, PAPLN, TINCR, OSBPL3, NKAIN4, SMARCC1, PAK1, SGSM1, KLHL26
